Gene lists read by software from the paper's tables and supplementary files (Rummagene). Names were converted to human gene symbols, whatever the organism studied; row order is not kept.

Genes (40): TXN, IFIT5, ALMS1, NOP10, CYTH2, MRPS14, FBXO38, CISD1, RPRD2, GPX8, CAPS, MIS18A, TAF1C, GAMT, TTC33, TSPAN3, GTF3C3, IRF1, SMURF1, KDM5B, STT3A, NEBL, ODF2L, CMYA5, HYCC1, DLD, PPP2R2A, CYTIP, TMEM91, ASL, HNRNPAB, MALT1, LURAP1L, PCGF3, FAM120B, FAT1, CACNA1E, PBXIP1, FARSB, RALGPS2
Column: pgen.1008977.s012.xlsx-Summary-Gene_ID; pgen.1008977.s012.xlsx-Summary-Gene_Symbol
Caption: GUGU motif, located within 20 nt downstream of their respective p(A) sites (Fig 7B; **S6 Table**)  GUGU-interfering variants and their association with eQTLs.(XLSX)  Click here for additional data file

Genes (18): DLD, FBXO38, MRPS14, PPP2R2A, NOP10, TXN, NAGA, TAF1C, CYTH2, FAT1, STT3A, CISD1, LURAP1L, MAPK9, IFIT5, IRF1, KDM5B, GPX8
Column: pgen.1008977.s012.xlsx-Adipose_Subcutaneous-Gene_ID; pgen.1008977.s012.xlsx-Adipose_Subcutaneous-Gene_Symbol

Genes (5): CACNA1E, STT3A, MAPK9, TXN, CYTH2
Column: pgen.1008977.s012.xlsx-Brain_Cortex-Gene_ID; pgen.1008977.s012.xlsx-Brain_Cortex-Gene_Symbol

Genes (17): HMGB1, TXN, NOP10, DLD, FAT1, CYTH2, GPX8, KDM5B, LURAP1L, MAPK9, NAGA, ODF2L, TAF1C, IRF1, STT3A, FBXO38, CAPS
Column: pgen.1008977.s012.xlsx-Breast_Mammary_Tissue-Gene_ID; pgen.1008977.s012.xlsx-Breast_Mammary_Tissue-Gene_Symbol

Genes (19): TXN, ASL, FARSB, KDM5B, PPP2R2A, STT3A, MALT1, GPX8, FAT1, CYTH2, MIS18A, TAF1C, HMGB1, IRF1, NAGA, MAPK9, GAMT, FBXO38, NOP10
Column: pgen.1008977.s012.xlsx-Esophagus_Mucosa-Gene_ID; pgen.1008977.s012.xlsx-Esophagus_Mucosa-Gene_Symbol

Genes (13): NOP10, PPP2R2A, TXN, MRPS14, STT3A, IRF1, GPX8, HMGB1, DLD, TAF1C, FBXO38, CYTH2, MAPK9
Column: pgen.1008977.s012.xlsx-Heart_Atrial_Appendage-Gene_ID; pgen.1008977.s012.xlsx-Heart_Atrial_Appendage-Gene_Symbol

Genes (10): MAPK9, DLD, TAF1C, FBXO38, STT3A, NOP10, FAT1, TXN, NAGA, NEBL
Column: pgen.1008977.s012.xlsx-Heart_Left_Ventricle-Gene_ID; pgen.1008977.s012.xlsx-Heart_Left_Ventricle-Gene_Symbol

Genes (24): CAPS, PCGF3, FBXO38, TSPAN3, DLD, HMGB1, LURAP1L, FAT1, PPP2R2A, NAGA, IFIT5, GPX8, ASL, MRPS14, NOP10, CYTH2, CYTIP, STT3A, KDM5B, TMEM91, MAPK9, TXN, FAM120B, IRF1
Column: pgen.1008977.s012.xlsx-Lung-Gene_ID; pgen.1008977.s012.xlsx-Lung-Gene_Symbol

Genes (17): MAPK9, IRF1, GTF3C3, GAMT, TXN, OPA1, FARSB, HNRNPAB, TTC33, RPRD2, FBXO38, NOP10, HMGB1, PPP2R2A, CYTH2, CMYA5, CISD1
Column: pgen.1008977.s012.xlsx-Muscle_Skeletal-Gene_ID; pgen.1008977.s012.xlsx-Muscle_Skeletal-Gene_Symbol

Genes (23): FBXO38, TXN, NOP10, MAPK9, NAGA, FAM120B, HYCC1, MRPS14, CYTH2, KDM5B, GPX8, SMURF1, STT3A, PBXIP1, PCGF3, MIS18A, ALMS1, IRF1, RALGPS2, RPRD2, DLD, CISD1, FAT1
Column: pgen.1008977.s012.xlsx-Testis-Gene_ID; pgen.1008977.s012.xlsx-Testis-Gene_Symbol

Genes (20): ODF2L, CAPS, PPP2R2A, NAGA, CISD1, STT3A, PCGF3, FAT1, GPX8, NOP10, CYTH2, MRPS14, IRF1, ASL, FBXO38, HMGB1, TXN, IFIT5, KDM5B, MAPK9
Column: pgen.1008977.s012.xlsx-Thyroid-Gene_ID; pgen.1008977.s012.xlsx-Thyroid-Gene_Symbol

Genes (11): KDM5B, TSPAN3, ASL, NOP10, IRF1, HMGB1, FBXO38, TXN, CAPS, CYTIP, NAGA
Column: pgen.1008977.s012.xlsx-Whole_blood-Gene_ID; pgen.1008977.s012.xlsx-Whole_blood-Gene_Symbol

Genes (1904): C14orf132, RPL19, CTIF, PCM1, METTL27, GLIPR1, GMPS, CENPF, EMCN, EPHA7, TMPRSS15, COQ7, MTMR2, AHNAK2, PPID, GABRB3, SCD, CTSB, CCER2, RNF41, PRPF4, CCNY, TMEM52B, TMEM267, CARF, SNX16, ANKRD12, VPS53, MBD5, ZNF696, MSH3, ZNF669, NDUFC1, HSPA4L, CD164, FBXL22, CEP135, RPL35A, HMCES, TOLLIP, ACO1, OXCT1, RBL1, EPGN, LYPLAL1, RNF146, ZNF75A, SECISBP2, MYL6, UBAP2, PHLDB2, TPGS2, LYPD1, DCP2, KRABD2, RBM11, XPR1, CFLAR, ST6GALNAC5, SACK1H, SLC30A9, USP35, PHC1, SZT2, KCTD10, GSTA2, ARMC1, BMPR1B, RGS17, ATP23, ALG14, RPL21, QRSL1, ETNPPL, POLA1, TRIM23, PPM1N, TMEM65, RGP1, MME, SREK1, CA8, CCDC47, STX16, ARID1B, PTPN11, ZSCAN16, GALNT13, SKIL, CACYBP, AK6, ADAM21, RDH11, C11orf91, DGAT1, ERLIN2, RPL26L1, PAX3, SARS1, CFL2, AARS2, TENT5C, PHLDB3, DNAH11, DRG1, ATP11C, ACSBG1, BLOC1S4, MED29, ISG20, SOCS2, AKAP6, CDC73, ACOT13, UBXN6, ZNF445, AGO3, KLF10, BLZF1, RRBP1, KIF11, GATD1, KMT2C, CNIH2, SLAIN1, AMER2, WEE1, MCL1, ZC3H14, ADAMTSL1, TNPO3, LMBR1, GALNTL6, ZNF616, ARHGEF28, ZNF391, HBS1L, P2RY6, WDR41, ZNF326, TLE2, POLR1A, NHS, KRIT1, SLC4A10, SPAG4, ZNF737, FN1, APPL1, TMEM161A, NDUFB4, LNP1, ZNF221, IL18BP, TMED3, HMGA1, CDK17, DPP9, WASF3, PCDHB5, FKBP3, CPS1, RRP8, B4GALT5, RPL12, C1GALT1C1, ZNF417, KLHL14, AEBP2, GPR39, CCDC9, CBLN1, BRI3BP, CAAP1, TRIM24, VRK2, DUSP3, PRPH2, NOL3, SHISA5, RNF11, DDX1, MEPCE, MRPS35, SLC27A2, APMAP, NAA50, IK, LHFPL1, TP53I11, PALLD, MASTL, MED13, SRBD1, PGAP6, WDR17, MSH2, HNRNPA0, RO60, GNPDA2, RIOK2, NUFIP2, SNRPN, CFAP100, NLE1, HAUS6, MTHFD2, SH2D4A, RPL37, LOX, NAALADL2, VWDE, RBM25, S1PR3, ATF1, PTBP3, HIBCH, GK5, SP6, GRTP1, RCL1, ZNF404, RPS23, IST1, CTSS, NOS1, ATXN7L3, CREB1, OTUB2, SENP6, CSE1L, SLC2A12, STAT1, LIAS, MTRF1L, PRMT7, EIF2A, MED28, L3HYPDH, NFS1, RERG, UNC13C, FBXO22, PRR11, NUF2, INAFM1, SH3TC1, TAF1C, C1orf167, MTFR1L, TIMM10B, RPL13A, SRSF1, SC5D, TDG, TOR1AIP2, APTX, DLD, ARL6IP5, CSDE1, GSTA4, CERS2, TNFRSF11A, SPAG9, CBLN3, SURF6, GRB10, DNAJC15, ITPR1, STK32A, RRM2B, NME1-NME2, ST8SIA3, TRAPPC9, FOXK2, MANSC1, KRT8, USHBP1, TACC3, PIBF1, EVA1A, PTP4A1, SLC35F5, ABCA1, SMPD2, PTRH1, ADGRL2, WDR43, TRIM41, SIPA1, SLC35F1, DYNC1I2, GLOD4, RNF180, PCDHB2, TMEM98, DNAJA4, SEPTIN8, FIBIN, ELF3, APBA1, ZNF74, XYLT2, PRPF40A, VENTX, TYW2, NIPBL, NEBL, ECHS1, DDIT4, CCDC117, HOXD11, TCEAL9, FAM151B, FBXL3, ATF2, IP6K3, TTF1, ACOX3, LMO4, SCUBE2, DERA, USP37, RILPL2, ATPSCKMT, ZNF83, NPEPPS, IL32, CCT2, KLC3, WDFY2, DIP2B, SMIM17, LYN, POLD4, RWDD2B, SLC25A51, GADD45GIP1, THUMPD3, POLA2, TEX9, HEY1, SKP1, TIMM8B, NKAPD1, SLC50A1, DNMT1, DHTKD1, UGGT1, NMNAT2, PSMA3, B3GALNT1, RBSN, GRAMD2B, ECHDC1, IMPA2, UBE2V2, POLR1G, ALG6, BYSL, RPP30, SYNJ2BP, POLR1F, PKIB, FASN, PTCH2, HOPX, GAREM2, IRS1, MOCS2, RTRAF, RPL34, ZNF597, MESD, STMP1, RYR3, ZNF583, CLPB, XPO7, ACTR1A, WDR37, UBE2S, ASTN2, CECR2, RBM24, SPART, TGIF1, SMAD2, AFF3, CRB1, SLAIN2, SORL1, FBXL17, TIGAR, ZNF93, YLPM1, NARS2, CRIPT, RNF10, VPS36, ITGA2, GCFC2, TAF5, SELENON, PPL, RIGI, SMYD4, PTEN, ANKLE2, ASNSD1, CDC42SE2, ABCG1, ZFAND5, ATP5F1E, MTMR12, LONP2, GNPTG, SETD9, CGGBP1, NT5DC3, SLC36A1, FBXW8, LYSMD3, SCN4A, H4C11, BAMBI, CBFA2T3, RPL14, TRAM1, CCNJ, TBC1D4, MNMIP1, UQCR10, HEATR3, DOCK11, GCC1, SLC2A3, FOXP1, NXPH3, IL15, TMEM38B, AVL9, MAN1A2, MTDH, DIRAS2, C11orf87, APOC1, SBSPON, TTLL4, RBM27, ANKRD40, TRIM11, NFKBIE, TXNDC9, ZNF574, SUMO1, DAPK1, STIM2, YIPF3, PPP1R1C, ENOX2, PSMD14, UBXN4, TRAPPC4, PMP22, SQOR, FAM78A, CHMP2B, MRI1, IFRD1, PPP1R3C, ABCG2, CNOT8, TRPV2, SAP18, ZBTB41, TPRG1L, CYP51A1, CRAT, LRP12, DENND4C, NAGPA, JADE1, TMEM240, SDR42E1, LPCAT1, TFAP2A, SULF1, AJUBA, DLC1, IL13RA1, RNF19B, SCYL3, NEK1, ZFYVE9, CRIP3, GRK3, RNF114, HELLS, POLH, IQUB, RAB3C, CCDC88A, RALY, DDRGK1, POU2F3, DNAJC22, TDRP, IDE, ZNF652, TCF15, IDH3A, NCBP3, GBA2, ATP9B, CPEB4, STRIP2, DPH6, COX16, CAMK2D, DDX18, ZNF175, CENPC, GID8, MINDY2, WDR53, MARCHF8, GLRB, PTPN2, CIAO2B, MRPL24, LARP4B, FECH, KCNQ5, PCYT2, WDR33, PANX1, SGIP1, HASPIN, NDN, PTGFR, PPARA, KRABD4, TMEM64, ME1, NHLRC2, CDKN2AIP, JAM2, NUDT5, FN3K, L3MBTL1, FAM135A, PTPN18, ILRUN, EPS15, TMEM192, UBR4, PARP2, TFCP2, COLEC12, FLRT2, ADAM23, SLIRP, DNPEP, EIF2AK2, USP44, ENOSF1, ZNF501, POMP, PSMC6, SLC24A2, APOBEC3G, LRCH3, GOLGA1, OPALIN, CELF3, CAV1, DCBLD2, GNB4, LSM6, GNA14, OST4, GINS4, ARPC5, ORC4, CXCL1, ERLEC1, RNF216, TMEM120A, TNIP3, ARHGAP20, H2BC5, TMEM167A, ATP9A, ZNF568, NUDT6, HECTD2, ZBTB44, PTGER1, EPCIP, C22orf39, QTMAN, EEF2KMT, SHMT1, SART1, HAPSTR1, ELOVL2, ZBTB33, TIPIN, MINDY3, RAD21, SLC31A1, NUDT12, GM2A, ANO3, PRPF18, TRIP11, AP1S3, GPCPD1, URB2, CCDC91, SRGAP1, TSLIG2, ID4, PRRX2, GALNT10, ANAPC11, ZNF451, HYCC2, ARF3, REV3L, CIBAR1, CERS3, PPP2R5E, CDHR3, EID2, SLC2A9, SNX10, C2orf72, PCLAF, MRTO4, CLMB, EDRF1, SAMD9, THBS2, TMX1, HAVCR1, MRPL3, PSMG4, CHST15, ATG10, GART, NFIA, NAF1, ZNF697, TBXA2R, CRNKL1, SPOCK1, IL17RA, NCAPD2, ARID4A, HECW2, SLFN5, STON2, RANBP6, SLC67A2, PDCL, ZRANB2, KTN1, ITPRIPL1, TP53, SLC15A2, MILR1, HAT1, USP31, SLC25A32, EIF4G3, DUSP22, MAP3K2, PCBD2, SURF4, TMX3, NIPA2, CLDND1, ZBTB10, OPTN, SRSF6, FGFR1OP2, ERP27, RBFA, SELENOI, SCP2, RASA1, ALX4, CACUL1, INSIG2, AHR, MAGOHB, XTBD1, CES3, EXOC8, ZNF302, CCT6A, PDE7A, NUDC, CHRNB4, STK32B, NKPD1, ZFP30, BCHE, DDX17, ADI1, UHRF2, MYPN, CREB3L2, DGKQ, WDR76, IVNS1ABP, SNX13, CBLL1, CD55, TSKU, ANXA2R, PPT1, ZBED5, SRPK2, COMMD10, SIL1, AK1, FKBP9, SMG7, LGR5, ZNF627, ADGRE1, PUSL1, WDR72, PDS5B, SHPRH, IRX3, ARHGAP11A, ZNF543, RABL3, PDIA4, PTDSS2, PREPL, MRS2, RAPH1, ERH, BRD2, UBB, GSC, CIAO1, TSPAN3, ZFP14, RRP36, SLC30A4, UBTD2, GATB, MKRN2, TCF25, NDUFV3, WLS, RNF19A, MSRB2, CDK6, ARHGAP35, STARD10, PTP4A2, ZNF181, STRN4, PPP2R1B, SREBF2, NRSN2, USP7, GABARAPL1, MSC, COX20, IQSEC1, AFAP1, SULT1A1, SFXN1, TM2D2, MTMR3, DNAJA1, INO80, ACER2, KRT23, BAG4, BMS1, MARCHF1, SLC6A11, MYCT1, POLR2K, LEMD3, MZT2A, SDHAF2, KCNE5, CENPN, MAN2A1, BCR, PRKAG2, SLC25A24, NRG3, SLC30A1, ZNF681, DMXL1, ZNF500, PTGR3, DENND4A, KLK10, PIGC, CD14, DYNLL2, H2BC4, ST8SIA4, PRR5, CSRP1, CACNA1E, ACAD9, RHOBTB1, NR4A3, SACM1L, THG1L, NES, TLR6, TBCEL, NFIL3, PPP4R2, PTPN9, ZNF506, KLB, PAM, NOC2L, TRAPPC6B, ARMH4, CCNK, DIXDC1, REEP2, MGA, TBC1D15, CHD1L, SLC19A2, DNAJC11, RRM2, HMBS, USP20, PCDH7, FNDC5, MT1E, ZSWIM7, IFIT1, PARD3, TIMM17A, TMED7-TICAM2, TAX1BP1, TSPAN12, LSM8, STK17B, SPATA2L, SLC25A38, PM20D2, NEXN, MYRIP, NUP54, ZNF91, GVQW3, TARDBP, LDAF1, FANCA, SUPT16H, MOSPD2, KCTD7, NDUFB5, SLC2A5, ATAD5, SLC39A6, ERO1A, RNF144B, PUM3, KMT2E, SOAT1, EVC2, PTAR1, TGS1, RBM45, DCLRE1C, ADAM17, CYS1, ASB1, IGSF10, CAND1, RPL17-C18orf32, RRP9, RPL37A, CREBL2, STS, STEAP4, TRIO, GPR180, TRIP6, UBE2H, EXOC3L1, GMPR2, NXN, EXT2, TRIOBP, ATP8B1, TRIM29, TMEM225B, AMN, DCAF4L1, TNRC6B, VAMP4, PHF20L1, ARHGAP22, TAOK1, DNAJC16, YTHDF3, NUDCD2, CDR2, SIK3, COMMD9, KIAA0753, UBA6, SERBP1, ALKBH1, MYEF2, HMGN2, ADAMTS20, CKAP2L, RPL9, ZBED4, PPME1, VDAC2, PTER, MGAT5B, CAD, NDNF, TRNT1, XPA, HSD17B12, MIER1, TNRC6C, NKD1, FRS2, PAEP, PKIA, EIF4B, CXCL10, FOXF1, IPO5, FUOM, DCUN1D5, TDRD6, ST6GAL1, EGLN3, RETSAT, H2AZ2, EAF2, SNX29, ZMYND8, ANXA6, ADCY9, COLGALT1, NDEL1, CEP43, PIAS1, EEIG2, PTGR2, ADGRA3, STXBP1, LAMA3, AHCTF1, CTU1, GPRIN3, ATP5MF-PTCD1, LIPT2, MON2, METAP1, GAR1, HERC2, DNAL1, RMND1, SUGT1, BCLAF3, LEPROT, ARGLU1, MOB3B, TBC1D23, ASPHD1, TXK, GPR63, STK17A, CDC14A, SORT1, ELOC, VEZT, ANXA9, NDUFAF5, TSR2, CDC42SE1, IREB2, NDUFS5, SPC25, PSMC3, PDZD8, UBA52, CDIN1, STX11, OSGEPL1, TRAPPC3, CASD1, ZFP42, NHERF2, CSNK1G3, WDHD1, ARRDC3, UBAC2, EXOC4, TUSC1, C3orf70, WDR4, STMN4, TNFSF9, ASPNAT, NAP1L1, THUMPD1, XRCC5, CCDC59, CRCP, DNAJC10, POLR3G, TIE1, ZBTB37, PJA2, PRPF38A, ZNF589, ZNF561, SYT6, EIF3F, FBXL20, RPAP2, IFT54, PBK, ATG12, PIAS2, MORC3, RASAL2, FGF5, MTF2, ADAT2, TFIP11, ASB6, TMEM33, TRMT9B, INSR, CERS6, SYTL3, TM4SF18, SEC62, MED4, MAP2K6, GAN, SAMD11, ZNF831, ANKRD50, HYCC1, TMEM215, RSRC2, KDELR2, HNRNPLL, NFE2L1, ORMDL1, SLC25A26, MTRR, UTP4, SMC2, S100A16, OCIAD1, CDC42EP3, HINT1, FCHSD2, CTNNA1, VMA21, CIMAP3, CTBS, NAB1, IGFLR1, DENND2D, CD109, CHML, AHCY, WDR13, NREP, CEP89, USP3, LTBP2, DDX19A, ENPP1, NUP35, SRXN1, ACACB, PDIA6, TMX4, COX17, TC2N, ZNF529, PACSIN2, LRRFIP2, MAP2K1, LONRF2, SERPINI2, CLEC2D, TCF4, FERMT2, CCNI, BMPR2, NEMP1, SDHD, IAH1, ITGAV, RABIF, KCNAB3, B4GALNT1, STARD4, PPDPF, TNFRSF10D, ZC3H7A, MFN1, LARP4, EGFLAM, ZNF148, CIT, ABLIM1, ZNRF2, RAB39A, DSC2, OTULINL, TUBGCP3, MRPS2, FAM222A, CADPS, FAM111B, REEP1, MED10, IRS2, FABP7, HINFP, ANKRD28, CDK9, RALGAPA1, NUP50, GTPBP1, NOS1AP, TMPO, MAPK13, PSAP, TPRA1, HIF1AN, BAG1, RSL24D1, EPN3, LCORL, MRPS11, MLF1, EEIG1, ADAM22, ATP11B, SIRT5, HS3ST3A1, TMEM175, AKIRIN2, PFDN4, LGSN, HARBI1, COX18, RINT1, TPM4, KRTAP5-7, CCNG1, ZDHHC16, NMRK1, DNM1L, OXTR, BICD2, ZNF418, ORC3, CCNT2, WDR73, LRAT, GUCY1A1, SDHAF4, ARL13B, LYSET, TLL1, AMFR, TTC19, HOXA13, H4C16, OSER1, EID2B, GPR143, LGI4, TRAF6, LRRC61, B3GNT2, PSD3, GOPC, PRTFDC1, MAF, ATIC, YWHAE, GSE1, NAXE, SLC44A3, CD180, C2CD3, SPINK5, HDIP1, MCM5, ZNF274, SNAPC1, LAMC2, SUDS3, SCRN3, KCNE2, KIF2A, IGF2, CABP7, PPIH, TBPL1, YAF2, MUC20, EMP2, SMARCB1, DROSHA, TLN1, LMAN1, CCNE2, RIOX2, NSG1, CACNG7, ZNF706, PDCD6IP, IFNLR1, ETFRF1, RPS6KB1, ZNF592, ZMYM1, CNTN4, COL18A1, EXOSC3, RYBP, PYCR2, CERS4, EDEM1, WASL, FMO4, ENDOD1, TIMM8A, IFT38, CYB5B, TSC22D4, PSAT1, UBASH3B, NOC4L, KNOP1, ERGIC2, KCNS3, ABL2, ANKRD42, STXBP6, COPB2, ZNF787, CCDC170, WDR12, LHFPL2, ZNF483, RAB18, RALB, GTF2E2, DPY30, STARD9, TMEM210, GPATCH2L, NFE2L2, DIP2A, IPMK, OLR1, KDM5A, TNKS2, SLBP, PFKL, GALNT1, DRAM2, MFAP3L, MIEF2, C1GALT1, ARL5A, HNRNPDL, ATXN3, TMEM70, PALMD, RSAD2, GAPVD1, ROCK2, RAB3IP, ALYREF, TIPRL, CYP1B1, ZNF800, VPS37A, ZDHHC9, ST3GAL6, SH3RF3, SHOC2, IGSF11, EIF3E, GSTO1, SUGP1, RMP64, CDC42, OLA1, H2BC15, TXNRD2, SCMH1, TRAF2, EXOC1, COLEC10, TMEM35B, KLF2, ARFRP1, LPGAT1, CACNB4, PCSK6, SMAD4, NKX1-2, DPP7, TMEM231, TAF10, HNRNPK, SLC13A3, TOR1B, SAMD5, AIG1, SRD5A1, COG5, DZIP1, SF3B3, SUSD6, PPWD1, TMEM165, RHOC, HTR1B, SRPRB, MAPDA, LRRK1, GPLD1, ALS2CL, RCHY1, UBE2K, GALM, MTCH2, SYN3, ATP13A3, HMGCLL1, HP1BP3, PASK, KIAA1328, DESI1, FAM229B, LY6K, PREX2, CNNM2, PCDH10, CDC50A, RHEB, ZNF736, DUSP28, GSTCD, UBE2D3, FAM161B, PDE9A, GABRA2, SYNE4, MAD2L1, TRIM4, HIKESHI, EFCAB11, KLHL20, AHDC1, UBR5, GCNT1, SNAP29, GPR176, C3orf38, DTWD2, KCNRG, RNF181, MYBBP1A, MKRN3, TP53RK, TMEM123, SYF2, UVRAG, ACAD8, TLL2, TLR1, DCDC2, STEAP3, TMEM91, HIPK3, ANKIB1, SREK1IP1, TMEM9, GPD2, ZYG11B, ALDH1B1, EVI2B, NCK1, PPARGC1A, RAB1A, P4HA1, ATL3, RHOJ, S100A14, TMEM140, ZNF316, TARS3, C1orf53, XPNPEP3, HNRNPA2B1, PPP2R1A, TTC9, SEC23A, NHLRC3, VPS4A, LXN, DHRS7, AGFG1, CALHM4, PRIM1, CCNC, FYTTD1, SAMD8, TFB2M, KRR1, GPR135, MRPL19, TAF8, SDF2, OTUD3, SSBP2, KIF20A, LVRN, BNIP3L, ZNF132, CIP2A, KRCC1, SEPHS1, EFCAB13, ZRANB1, ITGA4, WASF2, SOCS6, NRARP, MET, CIRSR, C15orf40, CYB5D2, ZNF268, SLC2A8, B3GLCT, LUZP1, MRPS33, BACE2, ANGPT2, HEATR1, TBC1D16, ZNF460, LRRC1, PTPRR, PDE8A, METTL15, KLHL12, PDAP1, IPO11, DMXL2, FAM20B, ANKRD11, ST8SIA1, PRCP, RNF169, PHACTR2, MFAP3, PRUNE2, SELENOF, ZC3H6, CRYBB3, KNTC1, SLPI, VPS39, ZNF431, DEK, TMEM154, RBM23, EREG, EIF4E, KCNS2, DNM1, GIMAP1, CDCA7L, HLCS, IMMP2L, SLC35E3, LNPK, SEC23IP, WDR75, SPRYD7, TYMS, MAFK, THRB, EXTL2, CENPK, GALNT9, TENT2, TBC1D19, GSTA1, ZDHHC21, MAPK6, OPA1, BCLAF1, MEIS1, ZNF700, JCAD, NGRN, PSMB1, ZNF550, CLIC4, RAE1, VTI1A, FLYWCH1, TUBE1, RPL31, CCDC126, ALS2, SLC51A, BAIAP2L1, CPSF4, RHBDD1, RPAP3, MKKS, MRPS10, NRG4, MTFR1, GUF1, CCDC3, CARHSP1, GAS1, YARS2, DCAF1, AASDH, CEP55, TTC39B, ADGRV1, TRAFD1, PTPN4, NUDT8, PHYHIPL, NID1, GATC, ASH2L, KBTBD2, PDPR, FNDC3B, DCLRE1B, QKI, RPUSD1, UMPS, GAB1, TIFA, NAT10, DDX21, SLC2A4RG, MLEC, CGAS, FBXO30, TEAD1, ERMAP, RAB14, BECN1, TIMP4, ING2, ZC3H8, HLA-A, SMU1, CFAP90, MS4A7, DSG3, ZNF814, ARHGAP18, FBXO28, GTF2A2, BDKRB2, TAF1D, CEP41, TNFRSF10A, GNPNAT1, NCAPG2, ZBTB25, PIH1D2, UTP15, STAT3, TBC1D32, ZNF774, ZCCHC10, DEPDC1B, DRAM1, FAM227A, NIFK, SNRPD1, HDHD2, LRPPRC, GOLGA8B, CENPE, TPR, BLOC1S2, SRFBP1, CUL3, ZNF892, PTPN21, DENND1B, PARP8, CYSTM1, MGP, KCTD6, TAS2R4, ZNF655, JMY, EIF5B, DCK, THAP3, SPTLC1, HSBP1, ANKRD26, CPSF6, ZNF214, SNX2, HACD1, GNS, TMUB1, CA5B, GGCX, IRF2BP2, HINT3, MAN2A2, RIC1, CHLSN, CHD4, AQP11, SULF2, ZNF251, ARV1, TK2, SECISBP2L, MFAP1, OSTF1, OTUD4, FYCO1, BCAS4, ZNF664, WDR36, STARD13, FRRS1L, ZNF207, MCTP1, PAPSS2, C1D, ESYT2, GLUL, TMOD1, NUDCD1, RMDN3, MTAP, CYP2E1, ZNF443, DDX39A, LPAR1, ZNF462, BMERB1, POMK, CREBZF, NDUFS1, USP38, RABGEF1, WDR5B, CSNK1A1, KYNU, ACTR2, NOL10, EVC, SMAP1, RPE, C6orf118, MYORG, TMTC3, NUDT21, ATP6V0A2, MTERF3, FOXD1, RTKN2, GDI2, ADAM9, PRKAR2B, MYOZ3, DNAJC3, SCCPDH, RBAK, SMC4, ACAA2, EIF2AK1, REL, AK7, ARID3B, LRRC8E, WDR77, GCSH, NRIP1, FDX1, STRN, SNX25, PLCD3, PLP1, APCDD1L, SRD5A3, USP22, LRRC28, YRDC, RNF20, GATAD2A, PEX2, GPR22, NDUFAF4, LPCAT2, DENND4B, BRWD3, C8orf33, AP5Z1, MZT1, PGRMC1, EPCAM, FUNDC2, COBL, KIAA1755, CRK, DRC11, ASPH, KDM4B, IDI1, EPSTI1, ABHD17B, RPL11, SS18, IRAK1BP1, TPD52, SLC25A16, CRPPA, BAG2, RAD51, ZNF281, ZNF611, NAPEPLD, GNAL, RBM41, PANK3, SLC6A15, RNF150, NIT2, SNX24, SH3GLB1, CANX, RAD1, VGLL3, COL1A2, PIP4K2A, PIGK, IRF5, TGM2, PSMB2, YME1L1, FBXW11, MDN1, GABRB2, PTCH1, FBXO9, RIF1, CREG2, DFFB, PCYT1A, PARVB, ENTPD7, POFUT3, ESCO2, DNAJC24, TRIM44, NUDT19, RC3H1, PLEKHG3, SLC38A11, CCDC43, RAB30, BTBD9, FGFBP1, ENOPH1, PRPSAP1, JAG1, LGI2, CRTAP, RHPN2, METTL16, EXOC5, UBA5, RGS22, ATXN7L1, CLBA1, KCNMB2, SLC23A2, TRIM59, TPGS1, ZSWIM1, CHURC1, CD151, OPA3, COPS6, IQCH, ZNF318, LPIN2, GSN, GAL3ST1, SSTR2, ZNF621, ATP1B3, STAC2, SDC2, SPCS3, RAB8B, RHOB, SSBP3, COMMD1, MAP3K7, C1QL3, MAP3K21, ISG15, S100A2, ADK, GJA1, HSDL1, REPS1, ALDH6A1, HNRNPA3, PPM1K, NLN, ZNF525, SLFN12, P2RY1, DNAJC9, INTS4, KDM7A, SPIN2B, GCNT2, IKBIP, VIM, PIP4P2, ATOX1, PPP3CA, F11R, RAB11FIP1, PRKAA2, HOOK3, MRPS18C, AKR7A2, TXNDC15, DNAJC18, YAP1, ESF1, CBLC, TBC1D30, TMEM218, CADM2, TAX1BP3, PPP3R1, RPL22L1, ZNF839, YY1AP1, CDC5L, TMEM259, BTG1, DYNLT3, EMC4, WDR91, ADAM20, NSUN3, TUT7, ASB8
Column: pgen.1008977.s007.xlsx-TableS1-PAS_SNPs-Ensemble_ID
Caption: 40-nt window upstream of annotated 3’UTR p(A) sites in 1,936 unique genes (Fig 1A; **S1 Table**)  3’UTR SNPs interrupting a canonical PAS (AATAAA) or its main variant (ATTAAA).(XLSX)  Click here for additional data file

Paper: PMC7451987 (part 1 of 5)
